Paper: PMC3763968
Gene lists read by software from the paper's tables and supplementary files (Rummagene). Names were converted to human gene symbols, whatever the organism studied; row order is not kept.

Column: emss-52122.nxml--Unnamed_0
Caption: resulting in a total of 18 macrophage markers that were used in the analysis (**table 1**)  The difference in expression of macrophage markers between lean and obese sibling pairsACP5CCL22CD68CD163CHIT1CRABPCSF1RGLAGM2AIL1RNLILRB4LIPAMRC1MSR1PLA2G7PLA2G15SIGLEC1SLC38A6
Genes (18): MSR1, SLC38A6, SIGLEC1, LIPA, CD163, PLA2G15, MRC1, LILRB4, CHIT1, CCL22, IL1RN, PLA2G7, GLA, CSF1R, ACP5, CRABP1, CD68, GM2A
